Source: Rummagene, which extracts columns of genes from supplementary tables. Genes are given as human symbols even where the study used another organism, and not in the table's order.

Genes (17): ACTB AMELY ARID1A ATM B2M BCL2 BCL6 BCL7A BIRC3 BTG1 BTG2 BTK CARD11 CD274 CD58 CD79A CD79B
Column: 277_2025_6328_MOESM1_ESM.docx-1-ABCC1

Genes (17): CREBBP CSF2RB CXCR4 DDX3X DTX1 DUSP2 EBF1 EP300 EZH2 FOXO1 GNA13 H1-2 H1-4 ID3 IGLL5 IKBKB IKZF1
Column: 277_2025_6328_MOESM1_ESM.docx-1-CIITA

Genes (17): IRF8 ITPKB JAK1 JAK2 KMT2D MAP3K14 MEF2B MYC MYD88 NFKBIE NOTCH1 NOTCH2 NUP214 OSBPL10 PAX5 PDCD1LG2 PIM1
Column: 277_2025_6328_MOESM1_ESM.docx-1-IRF2BP2

Genes (17): PRDM1 REL SF3B1 SGK1 SOCS1 SPEN STAT3 STAT5A STAT5B STAT6 TBL1XR1 TET2 TMSB4X TNFAIP3 TNFRSF14 TP53 XPO1
Column: 277_2025_6328_MOESM1_ESM.docx-1-PLCG2

Paper: PMC12031755
